Paper: PMC8410784
Gene lists read by software from the paper's tables and supplementary files (Rummagene). Names were converted to human gene symbols, whatever the organism studied; row order is not kept.

Column: 41467_2021_25457_MOESM3_ESM.xlsx-supp_Fig_2-a_FAO_enzymes
Genes (9): OGDH, ACADL, SDHA, IDH2, CPT1A, HADH, PPARA, MDH2, CS
